Source: Rummagene, which extracts columns of genes from supplementary tables. Genes are given as human symbols even where the study used another organism, and not in the table's order.

Genes (25): CDKN1A, CDKN2A, CGAS, CXCL10, CXCL8, FURIN, GZMA, GZMB, IFIH1, IFNG, IL1A, IL1B, IL6, IRF3, IRF7, LMNB1, MAVS, PLAUR, POLR1B, PRF1, RPS14, SMARCA4, STING1, TBK1, TNF
Column: sciadv.adn2811_sm.pdf-75-Target

Genes (10): EPRS1, FOSL1, KDM5C, L3HYPDH, LGMN, LPAR2, MMP8, PHF19, POLR1B, SIRT1
Column: sciadv.adn2811_sm.pdf-77-Target

Genes (6): ARID1A, CD247, DPH5, FCRL2, FOXH1, FURIN
Column: sciadv.adn2811_sm.pdf-78-SMARCA4

Genes (6): ARID1A, ARID1B, ARID2, BCL7A, BRD7, BRD9
Column: sciadv.adn2811_sm.pdf-79-Unnamed_0

Genes (7): BICRA, PBRM1, SMARCA2, SMARCB1, SMARCC1, SMARCC2, SMARCD3
Column: sciadv.adn2811_sm.pdf-80-DPF1

Paper: PMC11734740
